Gene lists read by software from the paper's tables and supplementary files (Rummagene). Names were converted to human gene symbols, whatever the organism studied; row order is not kept.

Genes (5): BAG6, C6orf47, CLIC1, GPANK1, PRB3
Column: 12864_2020_7351_MOESM1_ESM.xlsx-Table_S1-Unnamed_7
Caption: seeds. In the present study, 509 European wheat cultivars and advanced breeding lines (Table **S1**)  Additional file 1

Paper: PMC7842024
